Paper: PMC3692408
Source: Rummagene, which extracts columns of genes from supplementary tables. Genes are given as human symbols even where the study used another organism, and not in the table's order.

Column: mv-v19-1321.nxml--gene_symbol; mv-v19-1321.pdf-1-Unnamed_0; mv-v19-1321.pdf-4-Unnamed_1
Caption: when array data were considered. LRRN4CL did not show differential mRNA abundance in qPCR (**Table 2**)  Array qPCR comparisonversus hCFhCFMGPSERPINA3RBP1GAPDHhSFADAMTS12hTFOSR2GPR133EMILIN2LRRN4CLCCRL1
Genes (12): SERPINA3 EMILIN2 RBP1 LRRN4CL MGP OSR2 SCARA5 ADAMTS12 RGS5 GAPDH SLC20A1 ADGRD1

Column: mv-v19-1321.nxml--Cell_type
Genes (9): LRRN4CL EMILIN2 RBP1 ADAMTS12 GAPDH ADGRD1 OSR2 SERPINA3 MGP
